Paper: PMC138994
Source: Rummagene, which extracts columns of genes from supplementary tables. Genes are given as human symbols even where the study used another organism, and not in the table's order.

Column: gb-2001-2-12-reviews3013.nxml--Gene_name
Caption: Subfamily B**1**  Functions of hormone receptors in family B1SCTRVIPR1VIPR2ADCYAP1R1GCGRGHRHRGLP1RGLP2RGIPRCRHR1CRHR2PTHR1PTHR2CALCRLCALCR
Genes (15): ADCYAP1R1, CALCR, CALCRL, CRHR1, CRHR2, GCGR, GHRHR, GIPR, GLP1R, GLP2R, PTH1R, PTH2R, SCTR, VIPR1, VIPR2
